Paper: PMC8707081
Gene lists read by software from the paper's tables and supplementary files (Rummagene). Names were converted to human gene symbols, whatever the organism studied; row order is not kept.

Column: nutrients-13-04404.nxml--Abbreviation
Caption: glyceraldehyde 3-phosphate dehydrogenase (GAPDH). The genes and primers for RT-PCR analysis are listed in **Table 1**  List for genes and primers for RT-PCR analysisADH1CYP2E1ALDH2SOD2Gpx1Cox2TNF-αMCP1GAPDH
Genes (6): GAPDH, ALDH2, CYP2E1, SOD2, CCL2, ADH1A
